Source: Rummagene, which extracts columns of genes from supplementary tables. Genes are given as human symbols even where the study used another organism, and not in the table's order.

Genes (7): TK2, CLN5, CLN6, CLN3, NEU1, TPP1, CSTB
Column: v1.xml-Table_2-GENE

Genes (13): PPT1, CLN6, ATP13A2, DNAJC5, CLN8, CLN5, MFSD8, CTSF, GRN, TPP1, CTSD, CLN3, KCTD7
Column: v1.xml-Table_3-LOCUS_NAME; v1.xml-Table_3-GENE_SYMBOL

Genes (5): TPP1, CTSD, PPT1, CLN3, CTSF
Column: v1.xml-Table_4-POSSIBLY_AFFECTED_GENES

Paper: PMC7288863
